Paper: PMC10921748
Gene lists read by software from the paper's tables and supplementary files (Rummagene). Names were converted to human gene symbols, whatever the organism studied; row order is not kept.

Column: 12917_2024_3929_MOESM1_ESM.docx-0-Gene_symbol
Genes (13): ETS1, FOXO1, GAPDH, GATA2, LEF1, MEF2A, NCOA2, NR3C1, PPARG, SMAD2, SMAD3, SMAD4, SP1
